Source: Rummagene, which extracts columns of genes from supplementary tables. Genes are given as human symbols even where the study used another organism, and not in the table's order.

Genes (5): STK24, ADH4, ATP5F1B, RPS9, RHOC
Column: cin-suppl.1-2014-081.nxml--GENE
Caption: **Table 2**  The five associative genes identified for Kidney–Liver dataATP5BRPS9STK24ADH4RHOC

Paper: PMC4216051
